Paper: PMC12974429
Gene lists read by software from the paper's tables and supplementary files (Rummagene). Names were converted to human gene symbols, whatever the organism studied; row order is not kept.

Column: pnas.2522779123.sd03.xlsx-natureserve_USBIRDS_noexotic-NatureServe_Rounded_Global_Rank; pnas.2522779123.sd03.xlsx-state_entries-ESA_Listing_Status; pnas.2522779123.sd03.xlsx-natureserve_US_noexotic-ESA_Listing_Status
Genes (9): CD4, GPANK1, CASP4, BAG6, SLC25A5, PRB3, TNR, C6orf47, TH
